Paper: PMC5372909
Source: Rummagene, which extracts columns of genes from supplementary tables. Genes are given as human symbols even where the study used another organism, and not in the table's order.

Column: nutrients-09-00246.nxml--Nearest_Gene
Caption: only three studies dedicated to identifying genetic variations associated with postprandial blood VA concentration (**Table 1**)  Summary of SNPs associated with fasting blood vitamin A concentration or vitamin A bioavailabilityRBP4TTRPNPLA3BCO1HLLPLSCARB1CD36ABCA1ABCG5APOBCXCL8ELOVL2ISXLIPCPKD1L2RPE65SOD2TCF7L2
Genes (18): LIPC TTR ABCG5 SOD2 BCO1 SCARB1 CD36 PNPLA3 CXCL8 PKD1L2 ISX LPL RPE65 APOB RBP4 TCF7L2 ABCA1 ELOVL2
